Paper: PMC5606877
Source: Rummagene, which extracts columns of genes from supplementary tables. Genes are given as human symbols even where the study used another organism, and not in the table's order.

Column: MGG3-5-531-s002.docx-0-Gene
Caption: WHRN/USH2D; CLRN1/USH3A; PDZD7/USH2A modifier, digenic contributor and 14 linked to peroxisome biogenesis disorders (Table **S1**)  Table S1. Deafness genes analyzed by targeted NGS  Click here for additional data file
Genes (110): ACTG1 ADCY1 ADGRV1 ATP2B2 BDP1 BSND CABP2 CACNA1D CCDC50 CDH23 CEACAM16 CIB2 CLDN14 CLIC5 CLRN1 COCH COL11A2 CRYM DCDC2 DIABLO DIAPH1 DIAPH3 ELMOD3 EPS8 ESPN ESRRB EYA4 FOXI1 GIPC3 GJB2 GJB3 GJB6 GPSM2 GRHL2 GRXCR1 GRXCR2 GSDME HGF HOMER2 ILDR1 KARS1 KCNE1 KCNJ10 KCNQ1 KCNQ4 KITLG LHFPL5 LOXHD1 LRTOMT MARVELD2 MSRB3 MYH14 MYH9 MYO15A MYO3A MYO6 MYO7A OSBPL2 OTOA OTOF OTOG OTOGL P2RX2 PCDH15 PDZD7 PEX1 PEX10 PEX12 PEX13 PEX14 PEX16 PEX19 PEX2 PEX26 PEX3 PEX5 PEX6 PEX7 PHYH PJVK PNPT1 POU3F4 POU4F3 PRPS1 PTPRQ RDX RIPOR2 SERPINB6 SIX1 SLC17A8 SLC26A4 SLC26A5 SYNE4 TBC1D24 TECTA TIMM8A TJP2 TMC1 TMEM132E TMIE TMPRSS3 TNC TPRN TRIOBP TSPEAR USH1C USH1G USH2A WFS1 WHRN

Column: MGG3-5-531-s002.docx-0-ARNSHL
Genes (48): ADCY1 BSND CABP2 CIB2 CLDN14 CLIC5 DCDC2 ELMOD3 ESPN GJB2 GJB6 GPSM2 GRXCR1 GRXCR2 HGF ILDR1 KARS1 LOXHD1 LRTOMT MARVELD2 MSRB3 MYO15A MYO3A MYO6 MYO7A OSBPL2 OTOA OTOF OTOG P2RX2 PCDH15 PJVK PNPT1 PTPRQ RDX RIPOR2 SERPINB6 SLC26A4 SLC26A5 SYNE4 TBC1D24 TECTA TMEM132E TPRN TRIOBP TSPEAR USH1C WHRN

Column: MGG3-5-531-s002.docx-0-ADNSHL
Genes (26): CCDC50 CEACAM16 COCH COL11A2 DIABLO DIAPH1 DIAPH3 EYA4 GJB2 GJB3 GJB6 GRHL2 GSDME KCNQ4 KITLG MYH14 MYH9 MYO6 MYO7A POU4F3 SIX1 SLC17A8 TBC1D24 TJP2 TMC1 TNC

Column: MGG3-5-531-s002.docx-0-SHL
Genes (13): ADGRV1 CACNA1D CDH23 CIB2 CLRN1 KCNE1 KCNQ1 MYO7A PCDH15 USH1C USH1G USH2A WHRN
